Paper: PMC9975729
Gene lists read by software from the paper's tables and supplementary files (Rummagene). Names were converted to human gene symbols, whatever the organism studied; row order is not kept.

Column: fmolb-10-1115996.nxml--Downstream_target_of_miRNA
Caption: such as intervertebral disc degeneration, acute myocardial infarction, vascular diseases, intracerebral hemorrhage and preeclampsia. **Table 2**  miRNAs effect on ferroptosis in non-malignant conditionsALOX12IL-6RGPX4A20IRP2DMT1Pax3 and SLC7A11ATG5TBLR1ACSL4FPNCOX2/PGE2GOT1SLC38A1GLS2SP1Ptgs2TP53, TFR1, PVT1FTH1MLK3
Genes (30): NOTCH2, PKM, FTL, ALOXE3, SLC1A5, GPX3, GSTP1, GOT1, AURKA, DKK1, MYC, ISCU, GPX4, CCL5, ATF4, GCLC, ABCB7, SLC7A11, GPX2, GDPD5, IREB2, TFRC, ZBTB10, METTL3, SLC40A1, ACSL4, ALOX15, ITGB8, CISD2, STAT3

Column: fmolb-10-1115996.nxml--Downstream_of_miRNA
Genes (15): ACSL4, SP1, TBL1XR1, SLC38A1, GLS2, ALOX12, MAP3K11, IL6R, ATG5, GOT1, TNFAIP3, FTH1, SLC40A1, GPX4, IREB2
